Source: Rummagene, which extracts columns of genes from supplementary tables. Genes are given as human symbols even where the study used another organism, and not in the table's order.

Genes (10): F2, F5, F11, F10, F9, ATP5PF, F3, F7, F8, F12
Column: pharmaceutics-15-00026.nxml--Formula_Number
Caption: The base design consisted of 12 runs and the measured responses are shown in **Table 2**  Formulations of the experimental design and their response resultsX1: Oleic Acid Amount (mg)F1F2F3F4F5F6F7F8F9F10F11F12

Paper: PMC9862016
